Source: Rummagene, which extracts columns of genes from supplementary tables. Genes are given as human symbols even where the study used another organism, and not in the table's order.

Genes (206): GMPPA, ARSB, PLEK, HNRNPD, DDOST, ORC4, MBOAT7, COPS4, RCC1, PDK3, MAPK1, PPM1B, PGK1, STING1, ACY1, ADK, U2AF2, ACADS, PCBP1, CIAO1, VPS36, JUNB, MYG1, PPME1, ACADL, RFC4, IVD, NPM1, TIMM44, IST1, EIF3M, SAE1, NUDT9, ATG3, PURB, HM13, WDR18, PDK1, ECI2, FNTB, PCID2, ADRM1, TIAL1, HAT1, SMARCB1, MAPK3, NUDC, ERP44, POLR1C, RTN4, EIF3H, ADA, GCAT, ADPRH, DHCR7, ATXN3, CELF2, PTBP1, STK10, TIA1, PAFAH1B1, PURA, VASP, KTI12, PPM1A, HNRNPF, MBNL1, APOBEC3H, FGF8, GMPPB, BCAT2, GNAQ, GLRX3, BCAT1, GNAI3, GNA13, SEPTIN9, BROX, FBXL8, STRAP, LDHA, SMAP2, DRG1, EEF2, LPXN, GMDS, TRAPPC14, DRG2, EIF3G, NUP43, UQCRC1, UTP6, PTPN2, PCBP2, TUFM, GALK1, HNRNPK, ANXA1, PIGK, OLA1, SRP54, BZW1, ERI1, OAT, STK24, SET, BTAF1, PSMD7, PRMT1, PELO, HDHD5, NDRG3, AHSA1, RTCA, IDH3A, SEPTIN1, ADH5, FERMT3, AGK, HPF1, BRCC3, PREB, UQCRC2, NELFE, STN1, RFC2, EEF1A1, HNRNPC, RFC3, CLINT1, BCCIP, NOP58, G3BP1, STX5, CLP1, ILKAP, FDPS, SCLY, CAP1, CTBP1, TMX4, LBR, CD69, RAN, ZMPSTE24, THY1, NAA30, ACAT1, ALG8, ACOT7, CREB1, PSMD6, TMLHE, PTBP3, NMI, TWF2, SCRN2, MAEA, IL3RA, PPID, CSN3, VMP1, PON2, CAPG, APMAP, ALDOC, IGBP1, ACOT2, AIMP1, AHCY, AP3M1, NAGA, ATE1, BPNT1, MRI1, FEN1, MECR, GNAI2, PGK2, WDR77, UBXN1, ALDOA, NDRG1, PPP1CA, LMNB1, PA2G4, TES, IRF3, HIBCH, WDR4, HDGF, FIBP, ALG2, ILF2, PHGDH, ANXA7, QTRT2, RCN1, TOMM40, IRGM, CD28, DNM2, BUB3, TMOD3, PTPA, ACADM
Column: 41467_2018_6090_MOESM10_ESM.xlsx-Total-Gene_symbol
Caption: Supplementary Data 1

Genes (127): EEF1A1, AHCY, PGK1, HNRNPK, BASP1, HNRNPD, HAT1, PABPC1, PDK1, NDRG1, EIF3G, PON2, ERP44, RFC2, IRGM, BUB3, PRMT1, ALDOA, PCBP2, U2AF2, NMI, PURA, CD69, WDR77, CAP1, GALK1, SEPTIN9, TOMM40, COPA, TUFM, HCLS1, PSMD6, RFTN1, UBXN1, FDPS, PCID2, PGK2, PREB, COPS4, LY9, POLR1C, EIF3H, APMAP, CLN5, SET, VPS36, PIGK, UQCRC1, EIF3F, RCN1, GNA11, DRG2, IVD, TES, WDR18, BZW1, DBNL, DOK2, GNA13, ACOT2, HM13, LPXN, PCBP1, GLRX3, CD28, CSN3, CAPG, HNRNPF, VASP, LBR, THY1, ARSB, OLA1, GNAI3, GNAI2, BTAF1, MBOAT7, ACADM, PHGDH, BPNT2, TMOD3, NCK1, UTP6, GMPPA, TUT4, IST1, SIT1, NOP58, DHCR7, IL2RA, CD48, UBR4, GNAQ, CD47, GCAT, SEPTIN1, DDOST, ZMPSTE24, ALDOC, LMNB1, ANXA7, ACADL, DRG1, UQCRC2, TPP1, PAFAH1B1, PTPA, LDHA, NUDC, PRR3, ACADS, ILF2, GSDMD, ANXA2, PA2G4, TGFB1, RTN4, OAT, PTBP1, AHSA1, TWF2, NOP2, PEX14, ACAT1, ALG2, CD2, ACAD9
Column: 41467_2018_6090_MOESM10_ESM.xlsx-Memebrane-Gene_symbol
Caption: Supplementary Data 1

Paper: PMC6128830
